Gene lists read by software from the paper's tables and supplementary files (Rummagene). Names were converted to human gene symbols, whatever the organism studied; row order is not kept.

Genes (13): APC AXIN1 AXIN2 DKK1 DKK2 DKK3 LEF1 SFRP1 SFRP2 SFRP4 SFRP5 TCF4 WIF1
Column: main.nxml--Gene
Caption: 2012. Some regulations of Wnt genes in oral cancer mentioned above are described in **Table 2**  Emerging roles of Wnt pathway genes in oral cancerWnt1Wnt2Wnt3aWnt7aLe et al., 2019Wnt16Fzd7AXIN1AXIN2APCβ-cateninLEF-1TCF4DKK1DKK2DKK3SFRP1SFRP2SFRP4SFRP5WIF1Wnt5aWnt11

Paper: PMC8665198
